Paper: PMC10613076
Source: Rummagene, which extracts columns of genes from supplementary tables. Genes are given as human symbols even where the study used another organism, and not in the table's order.

Column: Table_1.xls-subnetwork1-genename
Caption: controls for cDNA normalization. All primer sequences used in this study are listed in **Table S3**  Click here for additional data file
Genes (7): CYBB, DNASE1, FCAR, MMP9, PADI4, S100A12, SLC22A4

Column: Table_2.xls-Sheet1-TF
Caption: Click here for additional data file
Genes (7): ETS1, MYC, NFE2, NFKB1, NFKB2, SP1, SPI1
